Source: Rummagene, which extracts columns of genes from supplementary tables. Genes are given as human symbols even where the study used another organism, and not in the table's order.

Genes (20): ACTA1 ACTC1 CRIP2 CSRP3 DES FHL2 LDB3 MYL2 MYL3 MYL4 MYOZ2 PDLIM1 PDLIM3 PDLIM5 TNNC1 TNNI3 TNNT2 TPM1 TPM2 TPM3
Column: pnas.2006764117.sd01.xlsx-S1A_-_Sarcomeric_Proteoforms-Unnamed_0

Paper: PMC7547245
